Paper: PMC11261963
Gene lists read by software from the paper's tables and supplementary files (Rummagene). Names were converted to human gene symbols, whatever the organism studied; row order is not kept.

Column: nihpp-rs4485126v1.nxml-Table_5-Genes
Genes (10): ABCD4 ARSB BCKDHA EYS HBB MYO3A OCA2 PAH PIGN PTCH2

Column: NIHPPrs4485126v1-supplement-1.pdf-0-Gene
Genes (38): ADAMTS2 AK2 APTX C8B CACNB4 CHRND DNAH11 DPYD DYNLT2B EPM2A FLG FMN2 IQCB1 LRPPRC LYST MAK MATR3 MCM4 MFF NDUFA10 PKD1L1 POR PPP1R21 PRKRA RAD21 REN RNF139 RP1L1 SECISBP2 SLC25A24 SLC2A9 SLC9A3 SYNE1 TAPBP TARS1 THRB TNXB UQCRC1

Column: NIHPPrs4485126v1-supplement-1.pdf-0-Gene_1
Genes (37): ABCC9 ACAN ADAMTS17 CARD14 CARS1 CARS2 CCDC40 CERS3 CTSC DNAH9 FCSK GDF3 GNPTAB IRF2BPL LRRK1 MPO MYO1C NDUFB8 NECTIN1 NUBPL PDE3A PEX5 PFN1 PPIB PTH PTPRJ QRICH2 RBM20 RCBTB1 RGR RPL3L RXYLT1 SLC13A5 SLC52A1 TALDO1 TMEM126B ZP2

Column: NIHPPrs4485126v1-supplement-1.pdf-1-Gene
Genes (11): AGPAT2 ANKRD26 ASCC1 CDK5RAP2 CEL DHTKD1 DNA2 KIFBP PCDH15 SECISBP2 SPTLC1

Column: NIHPPrs4485126v1-supplement-1.pdf-1-Gene_1
Genes (15): C19orf12 DMC1 FSCN2 GNA11 IFNAR1 IFT52 KIZ LIG1 LZTR1 RSPH1 TBCD TRPM4 TSPEAR VAPB WDR45B
